Paper: PMC3251605
Source: Rummagene, which extracts columns of genes from supplementary tables. Genes are given as human symbols even where the study used another organism, and not in the table's order.

Column: pone.0029708.s003.doc-0-gene
Caption: and variant calling. We identified 177 coding or splicing variants in the linked regions (**Table S1**)  Variants identified by WES in the linked intervals for P1. (DOC)  Click here for additional data file
Genes (80): CABCOCO1 HKDC1 AIFM2 TACR2 PBLD ADAMTS14 VCL HK1 CTNNA3 KIF21B TYSND1 LAD1 DDX59 CELSR1 KCNT2 TBATA ADCY10 LHX9 JMJD1C PLXNC1 CFH CFHR4 TMEM244 MROH9 DENND1B FAM78B CCDC181 FAM241B HERC4 KIFAP3 CCAR1 GRAMD4 RO60 PTPRK CRB1 UNC5B VSIR CEP83 INAVA PALD1 CAMSAP2 PKP1 STOX1 F13B TET1 FMO2 F5 TMEM26 RTKN2 TIMM17A ZNF365 DLG5 ASPM KIFBP TMEM9 IGFN1 TMEM200A DNAJC12 SCYL3 DDX50 LAMA2 KIAA0408 CACNA1S SIRT1 NR5A2 L3MBTL3 SLC29A3 PRF1 EGR2 SGPL1 CFHR1 ELF3 RUFY2 DPT RNPEP VAMP4 DCAF6 MTCL3 SELP TNNT2
